Paper: PMC4170674
Source: Rummagene, which extracts columns of genes from supplementary tables. Genes are given as human symbols even where the study used another organism, and not in the table's order.

Column: 1401413.nxml--Transcription_Factor
Caption: Fig. 2A, and transcriptional factor binding site analysis showed enrichment for regulation by NF-κB (**Table I**)  Transcription factor enrichment of gene expression differences between MDMs stimulated with TIGR4 and ∆lgtRELANF-κBRELHLFNFKB1NFIL3STAT1Foxq1Ar
Genes (6): HLF, NFIL3, NFKB1, REL, RELA, STAT1
